Paper: PMC9590182
Source: Rummagene, which extracts columns of genes from supplementary tables. Genes are given as human symbols even where the study used another organism, and not in the table's order.

Column: 12931_2022_2210_MOESM1_ESM.docx-0-Gene_products
Caption: the PrimeScript RT reagent Kit with genomic DNA (gDNA) Eraser (Takara, Dalian, China). The 80–**1**  Additional file 1: Table S1. Primers information
Genes (6): B2M KEAP1 MRC1 NQO1 PROM1 RPL19
